Source: Rummagene, which extracts columns of genes from supplementary tables. Genes are given as human symbols even where the study used another organism, and not in the table's order.

Genes (5): ATM, CDKN2A, PRSS1, STK11, TP53
Column: biomedicines-13-01733.nxml-Table_2-Germline_Mutations

Paper: PMC12292714
